Paper: PMC9171069
Source: Rummagene, which extracts columns of genes from supplementary tables. Genes are given as human symbols even where the study used another organism, and not in the table's order.

Column: fphar-13-908772.nxml--Downstream_regulation_of_p53
Caption: the following sections, these opposing effects of p53 on ferroptosis will be clearly illustrated (**Table 1**)  Regulation of p53 in ferroptosis networkSLC7A11Saint-Germain et al. (2017)Yuan et al. (2022)SAT1GLS2Wang et al. (2016)Jennis et al. (2016)PTGS2ALOX12TIGARFDXRPARK2CDKN1A/p21iPLA2βDPP4
Genes (9): FDXR, ALOX12, SAT1, PTGS2, SLC7A11, DPP4, GLS2, TIGAR, PRKN
